Gene lists read by software from the paper's tables and supplementary files (Rummagene). Names were converted to human gene symbols, whatever the organism studied; row order is not kept.

Genes (5): CHD8, SUPT16H, CREBBP, ANK2, DMD
Column: 1763.nxml-Table_2-GeneB

Paper: PMC11610597
